Paper: PMC7952584
Gene lists read by software from the paper's tables and supplementary files (Rummagene). Names were converted to human gene symbols, whatever the organism studied; row order is not kept.

Column: 41598_2021_Article_85261.nxml--Gene
Caption: Kit (ThermoFisher Scientific). Quantitative real-time polymerase chain reaction (qPCR) were performed as previously described **1**  Sequences of the primers and probes for qPCRGAPDHcTnTVimentinβ-MHCα-MHCCollagen1Collagen3FibronectinLamininGJA1N-CadherinKCNQ1KCNH2SCN5ACACNA1HCACNA1CSERCA2
Genes (9): KCNQ1, CACNA1H, GAPDH, CACNA1C, TNNT2, GJA1, SCN5A, ATP2A2, KCNH2
